Paper: PMC7217954
Source: Rummagene, which extracts columns of genes from supplementary tables. Genes are given as human symbols even where the study used another organism, and not in the table's order.

Column: 41419_2020_2556_MOESM2_ESM.xls-Gal-3_regulated_mRNAs-Unnamed_0
Caption: (Sh1 called Sh cells thereafter) where Galectin-3 expression was stably knocked-down by shRNA (Fig. **S1**)  s1
Genes (427): BTG3, CEP63, NAA20, SEMA3A, MAPK1IP1L, LEPROTL1, MYBBP1A, OSBPL5, BASP1, ADAM10, ARL8B, APOO, SLC52A3, TCEAL9, MRPL1, KPNB1, CCNQ, LASP1, SAT1, TOR4A, BBS7, ARL2BP, GNA11, NR1H2, SCAF1, PI4KB, TARBP2, DCAF15, MRPS10, ARMCX3, CACYBP, MTHFD2, YWHAE, ENOPH1, COG7, TMEM33, SS18, FRA10AC1, MEAF6, NF2, SLX9, PPIL2, UBE2V2, POMP, SNRPE, RXRA, TRIM8, NTHL1, DGCR2, CIAO1, PACSIN2, FCF1, EIF2AK1, RNF149, PFKFB4, ALG6, SMUG1, SPG21, TOP1, PDCL, LIMK2, PML, DHX15, MEAK7, TEF, TSG101, A4GALT, MRPS6, PARN, EEIG2, SRC, ISY1-RAB43, MRPS12, DNAJC7, KIFAP3, DHDDS, RNF145, LRRC41, SEC14L1, IARS1, PIP4K2B, PTGES3, CXCL1, MDP1, GNPDA2, UQCC3, AZIN1, MICU1, MAPK1, SRSF1, DESI2, HSH2D, ITPK1, C9orf72, NSDHL, TRAK1, ORC4, CARD16, WRNIP1, COA4, INO80C, EIF2S3, TAF13, B3GNT3, RAVER2, GTF2E2, HNRNPH2, BCL2L13, DNAJA3, CDK5RAP2, CCDC90B, PPP1R9B, LCORL, RPAP1, NIPA2, HSPA1A, POLR2C, PREP, DHX37, ZNF524, MPC2, WDR5, PSEN1, IKBKB, HS1BP3, FAM20B, SLC15A4, RPP25, CYP51A1, CSNK2A1, KYAT3, XPO5, NAE1, ADGRG6, ABCD1, TONSL, SP2, PDCL3, STK3, ATF6, CAD, MAU2, BICDL1, SMARCA1, STAT1, STK4, TRIM7, TOM1L2, CCT5, SLC10A3, CUL4B, UFD1, KLHDC2, ACTR3, RHEB, DBNDD2, FYTTD1, OGDH, TRAPPC6B, SNRNP27, HACL2, TTC33, PITX1, NSMAF, SCFD1, COPG1, MTDH, SNRPB2, CEP72, ARFGAP1, PPIL3, XPO4, DKC1, EXOSC1, MINDY3, STC2, TXNRD1, CDC42EP1, XPOT, KDM5C, RANBP9, CTNNB1, NUDT22, ATL3, ABCC4, TBC1D25, IAH1, TPMT, CT83, PDRG1, MKKS, FBXO21, TOMM20, CASP7, RAB27B, SLC25A3, SRP54, PURB, BOD1, ASCC1, USP20, INCENP, RAB6A, TATDN1, MLKL, TNFAIP1, GGACT, CUL4A, IDH3A, SART1, USP14, MIA3, KRT19, FAM241B, CHMP1A, PLEKHA1, ARHGEF2, PSMG3, SRSF10, B3GALT6, SMIM30, SMAP1, NKIRAS2, TOMM40L, CRB3, CLUH, PLSCR1, TUSC2, BIRC3, CCNY, VHL, ZNF75A, STIMATE, ELAVL1, PLEK2, MORF4L2, ACOT2, EIF5B, R3HDM4, RFC5, GET4, LZIC, SDHA, SLC25A40, SERPINB9, OGA, PRELID2, GNA15, TRAK2, GPALPP1, SEPTIN9, BNIP3, XYLT2, CENPF, OXSR1, WBP11, EPHB4, AIP, TNFRSF12A, BTF3, RPUSD3, PSMD10, JKAMP, OAS1, ALKBH5, VAV1, ESD, SP100, SLC30A9, TTL, CARHSP1, RAP1B, NACC1, AASDHPPT, MKLN1, WASF2, ARRDC2, DUS2, FBXO16, SLC2A3, AP3B1, MLLT1, LDAH, SBNO2, INTS4, PAIP1, SH3BP5L, SACM1L, DFFB, RPE, TBL2, RBM10, RAB1A, CDK9, SQOR, SNU13, COPS2, COPB1, RMI2, ARL13B, CPOX, TNFRSF10B, GMPR2, VPS8, RELA, MINK1, CAPZA2, ACTR5, ZNHIT3, DYNLL1, RAB11FIP1, WDR55, TASP1, TRAF2, UBE2Q1, TMBIM4, ARHGAP18, ETFDH, SUPT4H1, SCFD2, HBS1L, GUF1, SACK1H, SNRPD1, GBE1, NOP53, SEL1L, TP53, UBTF, ZFAND3, HNRNPUL1, SERBP1, CNNM4, ATIC, TRNT1, C1D, TOR1AIP2, IMPA1, RPL15, INPP5A, SHC1, ALDH3A2, CSNK1D, ZFYVE21, TRAPPC12, VMP1, MAP3K11, XAB2, SSR3, RBM45, CIAPIN1, PLEKHA3, DROSHA, CSNK1A1, ATP11B, PDSS2, CAPNS2, C1orf210, C11orf71, DDX5, RBM38, EWSR1, PSMD3, CMAS, PTPRK, TCHP, GATB, GFPT1, ORAI1, IL1RAP, MTBP, DNAJB6, RAB4A, C22orf39, EZR, PYCR3, EXOC1, RAB22A, UBE2K, GFER, DCAF10, NHSL3, RBKS, CALM2, DERL1, DDX43, PIMREG, MED20, AMACR, NCBP2AS2, UBE2L3, NFIX, SMARCE1, MXI1, HSPA1B, PSMA1, CBX6, PDCD11, API5, ARHGAP19, TAF12, CHP1, CCDC97, UBALD2, THEM6, SLC39A7, CES2, PTPRR, EIF4A1, GBF1, UBE2S, B3GALT4, PPHLN1, RNF126, SLC39A3, CDC42, ACTR6, MICALL1, PYROXD1, CCNDBP1, CPNE8, TPRG1L, GNAI3, ESRP2, LAD1, RPP25L, AGPAT5

Column: 41419_2020_2556_MOESM3_ESM.xlsx-GSEA_analysis-Unnamed_1
Caption: significantly enriched in proteins whose mRNAs are post-transcriptionally regulated by Galectin-3 (Fig. 1c, Table **S2**)  S2
Genes (253): CDK5RAP2, MIA3, GTF2E2, CDC42, TMEM33, TOMM40L, ORC4, GFPT1, BOD1, LDAH, IARS1, SART1, ARMCX3, ARL8B, TARBP2, C9orf72, PITX1, JKAMP, PI4KB, MED20, KLHDC2, TCHP, PREP, USP14, WDR55, SLC2A3, CSNK2A1, TNFRSF12A, XPOT, API5, KRT19, DHDDS, SSR3, GBE1, RAB6A, BASP1, INO80C, ABCD1, CARHSP1, PLSCR1, BNIP3, PIP4K2B, TRAPPC6B, EWSR1, TUSC2, MAP3K11, CIAO1, TAF13, PAIP1, NSDHL, DERL1, SEL1L, CCNY, PSMD10, XAB2, SRSF1, WBP11, INCENP, DYNLL1, CXCL1, B3GNT3, CSNK1A1, AGPAT5, COPB1, TOR1AIP2, HSH2D, TP53, TSG101, GFER, MYBBP1A, OAS1, NF2, EIF2AK1, SS18, FCF1, FBXO21, STIMATE, GATB, SNRPE, PIMREG, GUF1, CUL4A, PML, DNAJC7, SNRNP27, SP100, DDX5, UBE2L3, AP3B1, POLR2C, SLC25A3, SRC, BBS7, ACTR3, SERBP1, RAB22A, RELA, CPOX, GBF1, CUL4B, CALM2, RHEB, CENPF, ALG6, EIF4A1, SQOR, UQCC3, CASP7, OGDH, PDSS2, SLC10A3, TAF12, ACTR5, SRP54, CAD, ALDH3A2, CES2, TNFAIP1, CCDC97, KYAT3, SAT1, EZR, OSBPL5, PARN, XYLT2, UBE2S, RPP25, SDHA, SUPT4H1, GNA15, IKBKB, DFFB, ATF6, RANBP9, TBL2, ARL2BP, WDR5, PTGES3, MRPL1, CCT5, HNRNPUL1, STAT1, ARHGEF2, CEP63, HS1BP3, GMPR2, PPP1R9B, BICDL1, MXI1, TRAK1, SACM1L, SEPTIN9, TXNRD1, MRPS6, ATP11B, PACSIN2, HSPA1B, UFD1, AMACR, KIFAP3, MLLT1, SNU13, USP20, SLC25A40, RBM38, CEP72, IDH3A, CDK9, SNRPB2, ATL3, RPE, DHX15, ETFDH, SCFD1, CYP51A1, DKC1, XPO4, BCL2L13, POMP, PDCD11, ACTR6, MRPS12, MEAF6, NOP53, ESD, MORF4L2, MINDY3, PLEK2, CAPZA2, TRAF2, YWHAE, MAPK1, DROSHA, CTNNB1, TRAK2, LASP1, SMUG1, ACOT2, SACK1H, INTS4, CCDC90B, SNRPD1, SRSF10, PSMD3, HNRNPH2, TRNT1, ADAM10, BTG3, ATIC, DHX37, PSEN1, C1D, ARFGAP1, B3GALT6, MTDH, TOP1, STC2, MRPS10, UBTF, SLC30A9, UBE2V2, VHL, DCAF10, COG7, DNAJA3, MTHFD2, TOMM20, WASF2, KPNB1, CHMP1A, PRELID2, NTHL1, PSMA1, RAB1A, VMP1, RPL15, EXOSC1, HSPA1A, CACYBP, CDC42EP1, SEC14L1, SLC39A7, GNAI3, APOO, BIRC3, CCNQ, NAA20, RPUSD3, MKKS, PPIL3, RFC5, CSNK1D, SHC1

Column: 41419_2020_2556_MOESM5_ESM.docx-1-Target
Caption: S4
Genes (12): ETFDH, TMEM33, GBE1, PARN, DERL1, GAPDH, USP14, SLC2A3, XPOT, STC2, GFPT1, ACOT2
